Paper: PMC3371670
Source: Rummagene, which extracts columns of genes from supplementary tables. Genes are given as human symbols even where the study used another organism, and not in the table's order.

Column: CFG2012-434529.nxml--Complex
Caption: a unique conformation that can be referred to as “poised.” Knock out of Ring1B (**Table 1**)  Chromatin- and transcription- related complexes involved in maintaining ES cells pluripotency. The main reported activity of the complex is indicated; however, notice that specific subunits might carry out enzymatic activities different than the main described activityPolycombPRC1CBX7PRC2EedSuz12JARID2RBP2BAFNuRDINO80CHD1MLLDpy-30WDR5CoRESTMediator
Genes (9): KMT2A, CHD1, JARID2, RBP2, PRC1, WDR5, CBX7, INO80, BANF1
